Paper: PMC7381113
Gene lists read by software from the paper's tables and supplementary files (Rummagene). Names were converted to human gene symbols, whatever the organism studied; row order is not kept.

Column: fimmu-11-01463.nxml--Gene_rats
Genes (5): CCL2, CCL3, CCL4, CCL5, GAPDH
